Paper: PMC13679366
Gene lists read by software from the paper's tables and supplementary files (Rummagene). Names were converted to human gene symbols, whatever the organism studied; row order is not kept.

Column: mmc1.docx-2-Gene
Genes (20): ATM ATR BARD1 BRCA1 BRCA2 BRIP1 CDK12 CHEK1 CHEK2 FANCA FANCL NBN PALB2 PTEN RAD51 RAD51B RAD51C RAD51D RAD54L TP53

Column: mmc1.docx-6-Gene
Genes (5): BARD1 BRCA1 BRCA2 CHEK2 RAD51D
